Paper: PMC7518185
Gene lists read by software from the paper's tables and supplementary files (Rummagene). Names were converted to human gene symbols, whatever the organism studied; row order is not kept.

Column: peerj-08-9656-s008.xlsx-S_Table_8-Unnamed_1
Caption: 262 mRNA that were differentially expressed respectively in the HNSCC patients (Tables S7 & **S8**)  The common target of the prognostic signature miRNAs and differential expressed mRNAs (set 2)Details of the miRNAs target mRNAs and differential expressed log2FC  Click here for additional data file
Genes (258): CLDN23 SLC36A1 SLC6A1 CAV2 MITF MYRIP HSPA2 ONECUT2 AKAP19 CD200R1 MEX3B SALL4 GUCY2C ZBTB16 ADAMTS8 HOXB1 TTYH3 SLC5A9 DEPDC1 CPEB3 SGPP1 IFI30 GAS7 PLA2G2F LHX9 VGLL1 CPEB4 DCBLD1 CCL3 CFAP95 UTY SKIL COL1A1 SYT1 SOX12 ELOVL4 LUM HOXB8 RARB TNFRSF9 THRSP TTPAL COL8A1 STARD4 ELF3 AQP5 ADRB3 RNF183 ACTL6A HPGD CHST1 DLGAP2 IGF1R OSR2 COL7A1 TSPAN18 EFCAB6 KLF15 PLN SLAIN1 FADS2 COL5A1 KCNJ16 SMOX MSN ULBP1 NAV3 PFN2 CXCL11 SMS XAF1 P4HA2 HOXB7 PTGS2 NAALADL2 ANXA1 COL2A1 PTHLH HAVCR2 TRIM9 ELFN1 PBX1 HOXA5 RRM2 NAV1 NOVA1 PLAGL1 TSPAN12 FOXL2 ARID3A SMTNL2 NELL2 GRIA1 HAS3 CIMIP6 NOSTRIN CCL23 PTPRK COL11A1 SIGLEC14 NAGS COL27A1 SOCS1 HOXA7 STK17A TGFBR3 GPM6A GDNF C6orf141 TMEM200B ENHO HOXA9 ASXL3 C11orf87 DNMT3B LIMD2 FOXC2 TYMS TLL1 ISLR FHL1 SYPL2 EOMES NRIP3 BMF PTPRZ1 COL5A3 CYP19A1 LHFPL2 TNFAIP3 NOVA2 MYBL1 C1QTNF6 GPR84 CTSK KRT19 PDCD1LG2 HAPLN1 COL21A1 AHR CDC7 ACVR1C DUSP1 LDOC1 TNFSF9 DDAH1 KREMEN2 TGFB3 COL22A1 ARHGEF38 GBP5 FZD6 TMEM114 UHRF1 NDRG1 SCG2 APCDD1 TRPC3 ULBP2 HAS2 RXFP1 CDK6 TAC1 NYNRIN SCRG1 OXGR1 LOXL2 FTL HOXD8 TREML1 CCR8 BAK1 NCS1 MCM7 ICOS KRT7 COL1A2 CLEC1B COL15A1 RAB32 NAT14 COL5A2 PI15 IL24 ENTPD7 CD276 SLC1A1 COL6A3 PXDN CACNB4 AR CTHRC1 SLC9A2 KRT5 KCTD17 TMC7 HMGA2 KIF3C ZNF367 CNR1 GABRP ENPP5 RDH16 GATM FSCN1 SPAG17 ADA AQP2 HMGCLL1 ADAMTS15 PAX5 IRS1 ASPN COL4A5 FBN1 NMI TGFBR1 ARL14 CCR7 GPX7 HOXB6 MYBL2 TOX3 SLC16A9 HTR1B SLC1A4 DOCK5 TWIST1 ZNF385D TNFSF10 SLC24A2 ELN TCL1A SLC30A3 FMO2 SPARC LASP1 AURKB CCNF SLC5A8 CCL7 KCNJ6 AGBL2 HOXC8 COL4A2 COL4A1 COL3A1 KLF4 TRAM2 SCN8A LAMC1 HOXA1 LHX5 SAMD5 UNC13C NGF BICC1 OSCAR

Column: peerj-08-9656-s007.xlsx-S_Table_7-Unnamed_1
Caption: set 2 with 262 mRNA that were differentially expressed respectively in the HNSCC patients (**Tables S7**)  The common target of the diagnostic signature miRNAs and differential expressed mRNAs (set 1)Details of the miRNAs target mRNAs and differential expressed log2FC  Click here for additional data file
Genes (231): BEX4 CCNP LIMD2 KCNG3 PBX1 TNFSF13B POU6F2 ARID3A WFDC12 IGF2BP2 PIPOX PDLIM7 SKIL NID2 RAB31 PXDN CCNF CXCL11 PRR15L NYNRIN GPX3 ONECUT1 SH2D1B SALL4 SVOPL ADAMTS15 AGBL2 IGF2BP1 COL27A1 PLK1 NAT14 SAMSN1 CCR7 TFF3 ZNF281 FMO2 SCN8A TYMS CCDC110 EPB41L4B SH3PXD2B AZGP1 MRAP2 TGFBR1 NKX2-3 COL4A2 SAC3D1 SPHK1 TFRC HMGA2 TTPAL PDE7A GATM TGFBR3 SLC1A4 IGF1R ATP8B3 AGRN CD177 PFKFB1 FBN1 PLA2G2A TGFBI DBNDD1 EIF4E3 KCTD17 PIRT NGF SELL PDCD4 NTRK3 HOXA9 KCNJ16 PRRX1 SH2D4A HOXA1 SIGLEC14 BRCA1 UTY SATB1 TMSB10 FAM107A CPEB3 CCL3 ICOS SLC17A9 RNF150 RRM2 TREML1 CCL7 SULT1E1 ONECUT2 CNTNAP1 LYVE1 CLEC1B UPK1A ID1 CTHRC1 ANK2 SSX4 IFI44 RIC3 OGN PLA2G2F SOCS1 MT1F SMOX TNS4 PCDHB14 CLDN14 PHLDB2 LY6E FOXN2 CSTB ARHGEF38 SLC5A9 CYP19A1 AURKB RAD54B ANO1 GSDMA CFTR CCDC38 BRSK2 ADRB3 COL1A2 DLEU7 PTPRK SNAP25 ZNF582 RSRC1 SLC44A1 TAC1 CCL2 THRSP TFF2 ANXA9 FHIT C1QL1 DEPDC1B CYP2C19 TRIM9 CPEB4 FADS2 MMD SLC16A9 GGT5 CHST11 ZBTB16 TNFSF9 TMPRSS15 CKS1B RASD2 PRDM13 CD200R1 ENPEP HOPX KRT19 GABRB2 IGF2BP3 MET PRC1 ATP6V1B1 POU2F2 REG4 CYP4B1 PTGS2 DDAH1 KCNJ6 P4HA2 ZNF415 ADAR DUSP1 ACP3 PDK4 TNC TINAGL1 ZNF80 SNAI2 TMC7 IQGAP3 ITGB4 EPSTI1 ACVR1C MFSD6L IFIT3 SLC6A2 TRPA1 SFRP4 RARB LOXL1 FNDC3B MEX3B DOCK5 GPR150 HOXB1 DHRS9 TJP3 ASAP3 TNFSF10 POLA2 CDK14 ADAMTS8 GJA1 RBM47 S100A7A STARD4 CDK6 UHRF1 NETO2 JAK3 DLX3 TPPP CTSC ISLR C9orf152 HLA-F RGS19 C6orf141 TACR1 LASP1 AXL EDAR PGD TOP2A PSG1 AKAP19 TRIM2 HOXA7 FA2H SHISA7
